Paper: PMC4586512
Source: Rummagene, which extracts columns of genes from supplementary tables. Genes are given as human symbols even where the study used another organism, and not in the table's order.

Column: fgene-06-00292.nxml--Associated_gene_s
Caption: Puerto Rican ancestry (Salari et al., 2005; Choudhry et al., 2008; Mathias et al., 20**1**)  Admixture peaks containing ancestry-specific asthma susceptible genes identified by admixture mapping (AM)PYHIN1ADRA1BDPP10PRNPFAM13ASPINK5,SCGB3A2SLC22A15MUC22, PSORS1C1IKZF3, IL1RL1, TSLP, IL33, ORMDL3HLA-BGPHB5EGFRCFTRMUC7EGR1IL12B
Genes (13): IL12B, FAM13A, SLC22A15, ADRA1B, DPP10, GPHB5, MUC7, CFTR, HLA-B, EGFR, PRNP, PYHIN1, EGR1
